Paper: PMC11708036
Gene lists read by software from the paper's tables and supplementary files (Rummagene). Names were converted to human gene symbols, whatever the organism studied; row order is not kept.

Column: mbio.02144-24-s0004.xlsx-Sheet1-Gene_Symbol
Genes (689): AATF, ACAA2, ACADM, ACADVL, ACAT1, ACBD5, ACLY, ACO2, ACOX1, ACSL4, ADD1, ADD3, ADPGK, ADRM1, AHCY, AHCYL1, AHNAK, AHNAK2, AK3, ALDH18A1, ALDH1L2, ALDH2, ALDH4A1, ALDH7A1, ALDOA, AMPD2, ANAPC7, ANXA1, ANXA11, ANXA2, ANXA4, APMAP, APPL2, ARHGDIA, ARID1B, ARID5B, ARL6IP1, ARPC5L, ASNS, ATAD2, ATIC, ATL3, ATP5IF1, ATXN2L, AZGP1, BABAM1, BANF1, BASP1, BAZ1A, BCAP31, BCS1L, BRD2, BRD9, BTF3, BZW2, C12orf75, C19orf53, C1QBP, C9, CANX, CAP1, CAPN5, CAST, CAT, CCAR1, CCDC59, CCDC86, CCNB1, CD2AP, CD47, CD59, CD81, CDC16, CDC27, CDC40, CDK1, CDK2, CDKN2AIP, CEBPZ, CELF1, CFL1, CFL2, CHAF1B, CHD1, CHTOP, CLTA, CLTB, CNN1, CNN2, CNN3, CNOT2, CNP, COL11A1, COL12A1, COL1A1, COL1A2, COL3A1, COL4A2, COL5A1, COL5A2, COL7A1, COMT, CS, CSTF2, CSTF3, CTCF, CTSD, CWC15, CYCS, CYP51A1, DAB2, DCN, DDB2, DDX10, DDX21, DDX24, DDX31, DDX39A, DDX39B, DDX47, DDX49, DDX5, DDX51, DDX56, DHRS7, DHX30, DHX33, DIABLO, DNAJA1, DNAJB11, DNAJB12, DNASE1L1, DNMT1, DOCK11, DPF2, DPM1, ECE1, ECHS1, EDIL3, EED, EEF1B2, EEF1D, EEF1G, EFEMP2, EFHD1, EGFR, EHD2, EIF1, EIF2AK2, EIF4E2, EIF4H, EIF5A, EIF6, ELAVL1, ELN, EP400, EPHX1, ERGIC3, ERP29, ESF1, EXOC4, EXOC6B, EXOC7, EXOC8, EZH2, EZR, F13A1, F3, F5, FBLN1, FBN1, FDXR, FEN1, FERMT2, FGB, FH, FHL1, FILIP1L, FKBP14, FKBP15, FLG2, FLNA, FLOT2, FNDC3B, FOSL2, FRMD6, FSCN1, FUBP1, FUBP3, FZD2, G6PD, GALNT6, GAPDH, GATAD2B, GBA1, GEMIN4, GEMIN5, GFM1, GHITM, GIGYF2, GK, GLS, GNAI2, GNG12, GNL2, GNL3, GNL3L, GOLGA2, GOLM2, GORASP2, GOT2, GPATCH4, GPATCH8, GPC1, GPD2, GPNMB, GRB2, GRPEL1, GRSF1, GRWD1, GSTK1, GTF2I, GTPBP4, H1-1, H1-10, H1-2, H1-3, H1-4, H1-5, H2AC20, H2AC21, H2BC12, H2BC14, H2BC26, HABP4, HACL2, HADH, HBD, HCCS, HK1, HLA-A, HM13, HMGB1, HMGB3, HMGCL, HMGN1, HMGN2, HMGN3, HNRNPA0, HNRNPA1, HNRNPA2B1, HNRNPA3, HNRNPAB, HNRNPD, HNRNPF, HNRNPH1, HNRNPH2, HNRNPH3, HNRNPK, HNRNPL, HNRNPM, HNRNPR, HNRNPU, HNRNPUL2, HOMER3, HSD17B10, HSD17B12, HSP90B1, HSPA13, HSPA9, HSPB1, HSPD1, HSPE1, HTATSF1, HYOU1, IARS2, ICAM1, IDH2, IDH3A, IDH3B, IFI16, ILF2, ILF3, IMP4, ISG20L2, ITIH3, ITIH4, ITSN2, IVD, JUNB, KCTD12, KDM1A, KHSRP, KIF2A, KLF16, KPNA2, KRR1, KRT1, KRT9, LAMP1, LAMP2, LANCL1, LARP4, LASP1, LDHB, LETM1, LLPH, LMCD1, LONP1, LOXL2, LPAR1, LPP, LRPAP1, LSM2, LSM4, LSS, LTV1, LYAR, MAB21L1, MAGED2, MAN2B1, MARCKS, MARCKSL1, MARK3, MATR3, MBNL1, MCCC2, MCM10, MCM2, MCM3, MCM4, MCM5, MCM6, MCM7, MDC1, MDH2, METAP2, MFN1, MIA3, MIER1, MKI67, MLLT1, MME, MORF4L1, MORF4L2, MOXD1, MRC2, MRPL3, MRPS27, MRTO4, MSH2, MSH6, MSN, MXRA7, MXRA8, MYBBP1A, MYEF2, NAA10, NAA15, NAA35, NAA50, NACA, NAP1L1, NAP1L4, NAPA, NBN, NCEH1, NFATC4, NGDN, NIBAN2, NIP7, NIPSNAP1, NIPSNAP3A, NKRF, NLE1, NOL10, NOL11, NOL6, NOL8, NOLC1, NOM1, NOP16, NOP2, NOP9, NRP1, NSA2, NSRP1, NUCB2, NUCKS1, NUCLEOLIN, NUFIP2, NUMA1, OLA1, OPA1, ORC1, OSR2, PALLD, PARP4, PCK2, PCNA, PCNP, PCOLCE, PCYOX1, PDCD11, PDCD4, PDGFRA, PDIA3, PDIA4, PDIA6, PDLIM5, PELP1, PES1, PFKL, PFKP, PFN1, PGK1, PGRMC1, PGRMC2, PHC2, PHF5A, PITRM1, PLOD2, PLSCR3, PNO1, POLDIP3, POLE3, POLR1E, POLR1F, POLR1G, POM121C, POP1, PPIE, PPIF, PPP1R10, PPP2R2A, PPT1, PRC1, PRDX3, PRDX4, PRKACA, PRKACB, PRNP, PRPS2, PRRC2A, PRSS23, PSMA1, PSMA3, PSMA4, PSMA5, PSMA6, PSMA7, PSMB1, PSMB5, PSMB6, PSMB7, PSMC1, PSMC2, PSMC4, PSMD1, PSMD11, PSMD13, PSMD14, PSMD2, PSMD3, PSMD4, PSMD8, PTGS1, PTGS2, PTMA, PTRH2, PUM1, PWP1, RAB18, RAB2A, RAB3B, RAB7A, RAD50, RALY, RANGAP1, RAP2A, RAP2B, RB1, RBFOX2, RBM19, RBM22, RBM3, RBM34, RBM7, RBMS2, RCOR1, RDH11, RECK, REXO4, RFC1, RFC4, RFC5, RIF1, ROCK2, RPA1, RPA2, RPA3, RPF1, RPL36AL, RPL7L1, RPP25, RPRD2, RRAS, RRAS2, RRM1, RRP1, RRP15, RRP1B, RRP7A, RSF1, RSL1D1, RSL24D1, RSPRY1, RTN2, RTN3, S100A10, S100A11, S100A6, SACM1L, SAP30, SAR1A, SARNP, SBDS, SCAF8, SCARB2, SCCPDH, SCP2, SCYL2, SDAD1, SDC1, SDC2, SDC4, SDF4, SEMA7A, SEPTIN11, SEPTIN2, SEPTIN7, SEPTIN9, SERINC3, SERPINE1, SET, SETD3, SF3A1, SF3A2, SF3A3, SF3B1, SF3B2, SF3B4, SHMT2, SHOX, SLC16A7, SLC25A6, SLC29A1, SLC35B2, SLC38A2, SLC39A14, SLIT2, SLIT3, SMARCD2, SMTN, SNRNP70, SNRPA, SNRPB, SNRPB2, SNRPC, SNRPD2, SNRPD3, SNRPE, SNRPF, SNX3, SOD2, SP100, SPEN, SPIN1, SPTLC1, SPTLC2, SPTY2D1, SQSTM1, SRFBP1, SRI, SRPK1, SSB, SSBP1, STAT1, STAT2, STAU1, STXBP1, SUCLA2, SUCLG1, SUCLG2, SUGP2, SYNCRIP, TACC1, TAF15, TAOK3, TAP2, TARDBP, TBC1D10B, TBCA, TEAD1, TFAM, TFRC, TGFBI, TGOLN2, THBS1, THY1, TIA1, TIAL1, TIMM44, TMA7, TMED5, TMEM109, TMEM201, TMEM33, TMEM87A, TMOD2, TMX1, TMX3, TNC, TOP1, TOP2A, TOPBP1, TOR1AIP2, TPX2, TRAP1, TRIM28, TRIP12, TRMT10C, TRMT6, TSLIG2, TUBA1A, TUFM, TXNDC5, TXNL1, UACA, UBE2I, UBR5, UCHL1, UGGT1, UHRF1, UQCR10, URB1, USE1, USP36, USP48, USP53, UTP15, UTP18, UTP25, UTP6, VAMP5, VASP, WASF2, WBP2, WDR12, WDR43, WDR46, WDR74, WDR75, XPC, XXYLT1, YAP1, YARS1, YIPF3, YME1L1, YTHDC1, YTHDF1, YTHDF2, YWHAB, YWHAH, YWHAQ, YWHAZ, ZC3H14, ZCCHC24, ZCCHC8, ZEB2, ZFR, ZMYM3, ZMYND8, ZNF148, ZNF326, ZNF512, ZNF512B, ZNF593, ZYX

Column: mbio.02144-24-s0005.xlsx-Sheet1-Gene_Symbol
Genes (534): A2M, ABCD3, ACOT2, ACOT9, ACTN4, ACTR3, ADAM9, AGK, AHNAK, AK2, AK3, ALCAM, ALDH18A1, ALDH2, ALDH4A1, ALDH7A1, ANKLE2, ANO6, ANXA1, ANXA2, ANXA3, ANXA4, ANXA5, AP1B1, AP2A1, APEX1, APMAP, APOO, APOOL, ARPC1B, ATAD3A, ATL3, ATP13A1, ATP1A1, ATP1B3, ATP2A2, ATP2B4, ATP5F1D, ATP5IF1, ATP5MF, ATP5MG, ATP5PB, ATP5PD, ATP5PO, BAG2, BANF1, BAX, BAZ1A, BCAP31, BCLAF1, BMS1, BOP1, BRIX1, BSG, C12orf75, CALD1, CALR, CALU, CAMK2G, CANX, CAV1, CBX1, CCT2, CCT5, CCT7, CCT8, CD44, CD59, CD63, CD81, CD9, CEBPZ, CFL1, CFL2, CHTOP, CKAP4, CLMP, CLPTM1, CLTC, CNBP, CNN1, CNOT1, COPA, COPB2, COPG1, CORO1C, COX4I1, COX6C, COX7A2, CRTAP, CSNK2A1, CTSA, CTSB, CTSD, CTSZ, CYB5R3, CYC1, CYFIP1, DAB2, DARS1, DBT, DDOST, DDX1, DDX10, DDX18, DDX21, DDX27, DDX46, DDX47, DDX6, DHCR7, DHX15, DIS3, DKC1, DLST, DPM1, DPP4, DPY19L1, DSTN, EBNA1BP2, EEF1A1, EEF1D, EEF1G, EFTUD2, EIF2S3, EIF3A, EIF3E, EIF3M, EIF4E, EIF4G1, EIF5B, EIF6, EMD, EMILIN1, ENO1, ERAP1, ERGIC3, ERH, ERLIN1, ERLIN2, ERP29, ESYT1, ETFA, ETFB, EWSR1, F5, FAU, FBLN2, FGB, FKBP7, FLNA, FLNB, FLNC, FN1, FOXRED1, FRMD6, FSTL1, FTSJ3, FUNDC2, G3BP1, GANAB, GAPDH, GIT2, GLB1, GLE1, GLG1, GLS, GNAI2, GNL2, GOLM2, GPD2, GSN, GSTP1, GTPBP4, H2AC21, H2AX, HADHA, HDGF, HDLBP, HLA-A, HNRNPA1, HNRNPA2B1, HNRNPA3, HNRNPAB, HNRNPC, HNRNPD, HNRNPF, HNRNPH1, HNRNPH3, HNRNPL, HNRNPM, HNRNPR, HNRNPU, HNRNPUL2, HP1BP3, HSD17B12, HSD17B4, HSP90B1, HSPA4, HSPA5, HSPA8, HSPA9, HSPD1, HSPE1, HSPG2, HYOU1, ICAM1, IGF2BP2, IGF2R, IKBIP, ILF2, ILF3, IMMT, INTS10, IQGAP1, ITGA5, ITGA6, ITGAV, ITGB1, JAGN1, JUP, KANK2, KPNB1, KRR1, KRT1, KRT6B, KRT9, L3MBTL3, LAMB1, LAMP1, LDHA, LDHB, LGALS1, LMF2, LMNB2, LMO7, LMOD1, LRP1, LRPAP1, LRPPRC, LRRC59, M6PR, MAP1B, MAP4, MAP4K4, MARCKS, MATR3, MBOAT7, MDH2, MLEC, MME, MPDU1, MRC2, MRPL1, MRPL10, MRPL20, MRPL3, MRPS17, MRPS27, MRTO4, MSH6, MSN, MT-CO2, MT-ND5, MTA2, MTCH1, MTHFD1, MTOR, MVP, MXRA5, MYADM, MYBBP1A, MYH10, MYH9, MYL6, MYLK, MYO1B, MYO1C, MYOF, NAP1L1, NAP1L4, NAPA, NCBP1, NCEH1, NCKAP1, NDUFA6, NDUFA8, NDUFC1, NDUFS1, NDUFS3, NGDN, NIP7, NMT1, NNT, NOC2L, NOL11, NOL6, NOP16, NOP2, NOP56, NPTN, NRP1, NSMCE1, NUMA1, NUP188, NUP98, OAT, OXCT1, P4HA1, P4HB, PACSIN2, PARK7, PARP1, PCNP, PDAP1, PDCD11, PDGFRA, PDIA3, PDIA4, PDIA5, PDIA6, PDLIM1, PDLIM7, PFKL, PFN1, PGD, PHB1, PHB2, PHF5A, PHLDB1, PIK3C2A, PLS3, PMPCB, PNPT1, PODXL, POGLUT3, POLR1G, POLR2D, PPIA, PPIH, PPP1R9B, PPP3R1, PRDX1, PRDX2, PRDX3, PRDX4, PRDX5, PRKCSH, PRP4K, PRPF31, PRPS1, PSAP, PSMD2, PTBP1, PTMS, PWP1, QKI, RAB1B, RAB6A, RAI14, RALB, RALY, RAN, RANBP2, RARS1, RBBP7, RBM25, RBM28, RBM39, RCN1, RCN3, RDH11, RFC4, RNPS1, RPF1, RPF2, RPL10, RPL10A, RPL13A, RPL15, RPL18, RPL21, RPL22, RPL28, RPL29, RPL3, RPL31, RPL32, RPL34, RPL37A, RPL38, RPL7, RPL8, RPL9, RPLP0, RPLP1, RPLP2, RPN1, RPS11, RPS12, RPS16, RPS2, RPS25, RPS27A, RPS28, RPS3, RPS4X, RPS6, RPS9, RRAS2, RRP1, RRP7A, RRS1, RSL1D1, RSU1, RTN3, RTN4, S100A10, S100A11, S100A13, S100A4, SAP18, SCAMP1, SCAMP4, SCARB2, SCFD1, SCP2, SDF4, SDHA, SEC61B, SEC63, SF3A1, SF3A3, SF3B3, SFXN3, SGCB, SGPL1, SH3BGRL3, SH3GLB1, SLC1A5, SLC25A1, SLC25A11, SLC25A12, SLC25A24, SLC25A3, SLC25A6, SLC3A2, SMC2, SMC3, SND1, SNRNP200, SNRNP70, SNRPB, SOD2, SPECC1L, SPTBN1, SRRM1, SRSF4, SRSF6, SRSF7, SSR1, STOM, STOML2, STT3A, STT3B, SURF6, SYMPK, SYNCRIP, TAGLN, TAGLN2, TBL2, TCERG1, TFRC, TGOLN2, THY1, TIAL1, TJP1, TLN1, TM9SF3, TMA7, TMED9, TMEM126A, TMEM165, TMEM43, TNPO1, TNS1, TOMM40, TPD52L2, TPI1, TPM1, TPM2, TPM4, TPR, TRAM1, TRAM2, TSN, TUBB4B, TXN, TXNDC12, TXNDC5, TXNL4A, U2SURP, UFL1, UFSP2, UPF1, UQCRB, UQCRC2, UQCRFS1, UTP3, UTP6, UTRN, VAMP5, VAPB, VCL, VCP, VDAC1, VDAC2, VDAC3, VIM, VPS29, WDFY1, WDR36, WDR43, WDR46, WDR75, YARS1, YWHAE, YWHAG, YWHAQ, YWHAZ, ZCCHC7, ZMPSTE24, ZNF687, ZRANB2
